Paper: PMC3441678
Gene lists read by software from the paper's tables and supplementary files (Rummagene). Names were converted to human gene symbols, whatever the organism studied; row order is not kept.

Column: pgen.1002949.s010.doc-0-Unnamed_3
Caption: genotyped it for an additional cohort (replication-1: 2,187 cases and 28,219 controls) (Table S1, **S2**)  Association results of the GWAS and 1st replication study.(DOC)  Click here for additional data file
Genes (24): CCDC102B, CECR2, CELF2, DOT1L, ENOX1, FOXK1, FSTL5, GALNT13, JADE2, KBTBD8, LONP2, MN1, NFKBIE, NLGN1, NPAS2, PFKL, PRKCH, RTKN2, SCYL2, STAT4, TNFAIP3, TRPC6, VPS18, WNT4
